Paper: PMC8761473
Gene lists read by software from the paper's tables and supplementary files (Rummagene). Names were converted to human gene symbols, whatever the organism studied; row order is not kept.

Column: JCLA-36-e24021.nxml--Host_gene
Caption: were analyzed by fold change to determine statistical significance (p < 0.05). In total, **1**  Information of 20 differentially expressed circRNAsDNAJC3RANBP9ANKIB1AGKKANK1ADAMTS6RAPGEF5STK39CAPRIN1RNASEH2BSTT3BHECTD1CDYLSPG11SENP6SRSF4ZCCHC2POLILUC7L2FAM192A
Genes (20): ADAMTS6, AGK, ANKIB1, CAPRIN1, CDYL, DNAJC3, HECTD1, KANK1, LUC7L2, POLI, PSME3IP1, RANBP9, RAPGEF5, RNASEH2B, SENP6, SPG11, SRSF4, STK39, STT3B, ZCCHC2
